Source: Rummagene, which extracts columns of genes from supplementary tables. Genes are given as human symbols even where the study used another organism, and not in the table's order.

Genes (360): AASDH, ABCA5, ABCC1, ABCC4, ABHD12, ABL1, ACACA, ACOT7, ACP6, ACTN4, ACVR2A, ADAM22, ADAMTS6, ADAMTS9, AFF4, AGAP1, AGPAT3, AHCY, AHNAK2, AKAP8L, ALDH1L1, AMBRA1, ANTXR1, ANXA8L1, APRT, ARAP1, ARF3, ARHGDIB, ARHGEF10L, ARHGEF2, ARID4A, ARMC2, ASH1L, ATF6, ATP13A1, ATP2A2, ATP2A3, ATP5MC1, ATP9B, B3GLCT, BANP, BCAP31, BCAR3, BCLAF1, BIRC2, BLNK, BPNT1, BRF2, BRWD1, BRWD3, C2CD2, CALR, CAP1, CARM1, CCND1, CCNYL1, CCT3, CDCA5, CDK7, CDYL, CDYL2, CEP83, CFD, CHD1L, CHD9, CKAP5, CLCC1, CLMP, CMTM7, CNN2, CNOT6L, CNPY3, CNTN4, COMT, CPEB4, CREBL2, CRY1, CSF3R, CSNK1G1, CSPP1, CST3, CTDP1, CUX2, CWF19L1, DDX50, DET1, DGCR8, DIDO1, DMAC2, DMXL2, DNAJC11, DNMBP, DOCK1, DUSP22, DUSP3, EFEMP2, EHMT1, EIF3B, EIF3I, EIF4A2, EIF4A3, EIF6, ENO1, EPHA3, EPHX2, ERBB2, ERGIC3, EVC2, EXOC3, FABP6, FAM107B, FARP1, FBLIM1, FBXL13, FBXO24, FDXR, FLNA, FOXK2, FOXO1, FOXO3, GIT2, GLIS2, GNAI1, GNG5, GPN1, GRWD1, GSE1, GSK3B, GTF2H3, GTF2I, H1-2, H1-3, H4C5, HABP4, HACE1, HEATR5A, HIBADH, HMGCS1, HSPG2, HUWE1, HYCC1, IARS1, IFNLR1, ILF2, INO80D, IP6K2, IRAK1BP1, ITFG2, ITGAV, ITGB2, ITGB6, KDM4B, KEAP1, KIAA1328, KIAA1586, KIF2A, KLF11, KLHL20, KLHL3, KRAS, KRT19, KRT5, KRT7, L3MBTL4, LMNB1, LMNB2, LPP, LRP6, LSM14A, MAML3, MAN2B2, MAP3K4, MAST3, MATR3, MCC, MCM2, MCM7, MET, METTL15, METTL5, MFSD12, MIB1, MLH3, MSH3, MSI2, MTCL2, MTHFD1, MYL6, MYO9B, MYSM1, NBAS, NDE1, NDUFA10, NEURL4, NFATC1, NFIC, NHSL1, NIPSNAP3B, NOX4, NRIP1, NSMCE4A, NUDC, NUP107, NUP88, NUP98, OBSCN, OMA1, OSBPL9, OXNAD1, PACS1, PAK1, PALD1, PANX2, PARP4, PCNX2, PCSK5, PDIA3, PDIA6, PDPN, PDSS1, PDXK, PGAP3, PGS1, PHAF1, PHGDH, PHRF1, PI4KA, PIGB, PINK1, PITRM1, PLA2G12A, PLAUR, PLEC, PLEKHA2, PLEKHB2, PLXND1, POLQ, POLR2A, POM121, PREX1, PRKDC, PRR13, PRUNE1, PSAP, PTBP1, PTK2, PTPRF, QRICH1, RAB11FIP5, RAB5IF, RAD23B, RAN, RASA1, RASD2, RBM26, RDH11, REPIN1, RERE, RFC5, RNF111, RNF167, RNF213, RNF216, RPH3AL, RPL13, RPL23A, RPL36, RPS3, RRP15, RSU1, S100A6, SARAF, SATB2, SCAP, SCN8A, SCRIB, SENP6, SERPINE2, SESN2, SH3D19, SH3PXD2A, SH3PXD2B, SHC3, SHROOM2, SIRAL2, SKA3, SKI, SLC1A4, SLC25A26, SLC25A44, SLC30A7, SLC41A2, SLC49A4, SMAD7, SMARCA2, SMARCC1, SMARCC2, SMG5, SMURF1, SMURF2, SND1, SOX13, SP140L, SPI1, ST3GAL4, STAC, STAM, STARD9, STIM1, TAF15, TAMM41, TASP1, TEX10, THEMIS2, TIMMDC1, TMEM147, TMEM245, TMEM39A, TMSB4X, TMTC1, TMX1, TRAM2, TSLIG3A, TSNARE1, TTC13, TULP4, UBA1, UBA52, UBA7, UBAP2, UBE2O, USP13, USP34, VAT1L, VIRMA, VPS13A, VPS18, VPS8, VWA8, XYLT1, YLPM1, YPEL2, YTHDF2, ZBTB16, ZBTB49, ZC3HC1, ZDHHC4, ZFR, ZMYM2, ZNF423, ZNF470, ZNF512, ZNF516, ZNF524, ZNF536, ZNF573, ZNF609, ZNF778, ZNF787, ZNF875
Column: 12915_2026_2666_MOESM3_ESM.xlsx-Figure_S1C-GeneSymbol

Genes (370): AACS, ABCC3, ABHD14A, ACACA, ACCSL, ACOX1, ADAM12, ADGRG6, ADH1A, AFMID, AGBL1, AGL, AGTR1, ALB, AMELX, ANG, ANKRD30A, AP1S2, ARAP2, ARHGDIB, ARL10, ASRGL1, ATP6V1G2, B3GNT9, BAIAP2, BMP2, BNIP3L, BORCS7, BUB1B-PAK6, C10orf62, C11orf24, C11orf87, C18orf54, C1R, C1RL, C22orf42, CA4, CABYR, CALCRL, CALHM4, CAMK2A, CAMK2D, CAPN13, CAVIN2, CCDC15, CCDC197, CCDC25, CCDC47, CCDC80, CCN4, CCR10, CCR5, CCSER1, CD33, CDH23, CEND1, CFAP47, CITED1, CKAP2, CLEC12A, CLGN, CLMP, CNKSR1, CNNM3, COL1A2, CPA3, CPNE8, CRLF1, CSF1, CSPG4, CXCL16, CXXC4, CXorf58, CYGB, DCTN6, DGKE, DHH, DLL4, DOK5, DRC9, DSEL, DYNLT4, EEPD1, EFCAB5, EGR3, EMP3, ENOSF1, EPB41L4B, EPCAM, EPHA8, EPOR, EPS8L1, ERICH6B, ERMN, ERO1B, ESCO2, EYA2, EZR, FABP3, FAM174B, FAM181A, FAM219B, FAM3D, FBN1, FBXW10B, FCGR2B, FDCSP, FEM1A, FER1L6, FGD6, FGF14, FITM2, FOXJ1, FOXO1, FOXR2, FRK, FRMD4A, FSTL1, FTH1, FTL, FZD1, FZD8, GALNT12, GALNT13, GATA5, GDAP1, GDF6, GJC3, GJE1, GLIPR1, GNE, GPC6, GPR137B, GPR37L1, GPX3, GRIN2A, GRPR, GRTP1, GSTM1, GSTM3, H2AC25, H3-3B, H3-5, H3C12, H3C2, H3C3, H3C6, H3C8, HCN4, HOXC6, HOXC8, HPS3, HSD17B2, HSH2D, HTR1D, HTRA3, IGFBP4, IGFL2, IL20RA, IL23A, INSM1, INTS9, IQCF1, IRX2, ITGBL1, KANK3, KCNAB3, KDSR, KHDRBS3, KIAA1328, KLHL21, KPNA5, KRT14, KRT7, KRTAP1-1, KRTAP1-5, KRTCAP3, LANCL3, LCE5A, LDB3, LGALSL, LMOD1, LONP1, LOX, LPL, LRRC1, LRRC34, LRRC53, LRRC55, LRRC56, LRRC8B, LRTM2, LURAP1L, LYNX1, LYRM4, MAGEB2, MAGEH1, MAP7, MAP9, MAPRE2, MC4R, MCPH1, MFAP5, MKNK2, MKRN3, MMP9, MPP3, MSMB, MTMR9, MTRR, MUC15, MYH2, MYH6, MYL6B, MYL9, MYO6, N4BP2L1, N4BP3, NALF1, NAP1L1, NCF4, NCOA6, NECAB1, NEK6, NID2, NPTX2, NRG1, NTM, NTRK3, NUMBL, NYNRIN, OBP2B, OR2D2, OR4C11, OR51F2, OTOR, OXCT2, PALLD, PAPSS2, PARD3B, PATJ, PCDH19, PCDHA11, PCDHA13, PCDHA3, PCDHGA10, PCDHGB3, PCM1, PEX6, PKDREJ, PLA2G6, PLCE1, POLE3, POLR3D, PON3, POSTN, PPBP, PRDM12, PRKAR2B, PRKG1, PRPH, PRRX1, PSMG4, PTGIS, PTH2R, PTPRQ, QPCT, QPRT, RAP2B, RGS10, RIN1, RNASE6, RNF212B, RRAGD, RSPH3, S100Z, SCARF1, SCGB2A2, SDCBP, SDR42E1, SERINC3, SERPINA10, SERPINF2, SEZ6L2, SFRP2, SFTPC, SH3GL1, SHISA3, SHISAL1, SIAE, SLC13A5, SLC16A10, SLC29A3, SLC35F2, SLC41A2, SLC44A3, SLC4A10, SLC9C1, SLFN12L, SLIT2, SLITRK4, SNCG, SNRPD2, SOCS1, SOX5, SPINK8, SRPX, SSMEM1, SST, SSTR2, ST18, ST8SIA2, STBD1, STK31, STK4, STOML1, SYNE1, SYNGR2, SYTL3, TACSTD2, TAX1BP3, TBC1D1, TEX19, TFEC, THY1, TINAGL1, TLCD4, TLE2, TLX2, TM4SF18, TMCC3, TMEM144, TMEM158, TMEM244, TMEM40, TMEM47, TMPRSS4, TNFRSF11B, TNFSF13, TNNC1, TOMM34, TPD52L1, TPGS2, TRIM35, TRIM46, TRIM71, TTPAL, TUBB3, TUBB8, TXNDC15, UBD, UBE2U, UNK, UTP18, VDAC2, VIPR2, VSIG1, VSTM2A, WDR82, WRN, ZBTB46, ZC3H12B, ZFP92, ZFPM2, ZNF230, ZNF365, ZNF556, ZNF560, ZNF630, ZNF783
Column: 12915_2026_2666_MOESM3_ESM.xlsx-Figure_3A-GeneSymbol

Genes (150): AASDH, ABCC1, ABL1, ACP6, ACVR2A, ADAM22, ADAMTS6, AGAP1, AHCY, AHNAK2, AMBRA1, ANTXR1, APRT, ARF3, ARHGEF10L, ATF6, ATP2A3, ATP5F1A, ATP9B, ATXN10, B3GLCT, BANP, BCAR3, BRF2, CAP1, CCND1, CCNYL1, CFD, CHD9, CNN2, COMT, CPAP, CRY1, CSNK1G1, CST3, CTDP1, CUX2, CWF19L1, DDX50, DIDO1, DNMBP, DUS2, DUSP3, EIF3I, EIF4A2, EIF4A3, EIF6, EPHX2, EVC2, FAM107B, FOXO1, GFPT1, GIT2, GNG5, GSE1, GSK3B, H1-2, HABP4, HACE1, HEATR5A, HSPG2, IFNLR1, INO80D, IRAK1BP1, ITFG2, ITGAV, KIAA1586, KLF6, L3MBTL4, LMNB1, MAML3, MAN2B2, METTL15, MFSD12, MSH3, MTHFD1, MYL6, MYO9B, NBAS, NDUFA10, NEURL4, NFATC1, NFIC, NSMCE4A, NUDC, NUP107, NUP98, OBSCN, OSBPL9, PALD1, PCNX2, PCSK5, PDPN, PDSS1, PDXK, PGS1, PHAF1, PHGDH, PHRF1, PIGB, PITRM1, PLEC, PLEKHB2, PLXND1, POLR2A, PRR13, PTBP1, PTK2, PTPRF, PWP2, QRICH1, RAB11FIP5, RAB5IF, RAD23B, RASD2, RERE, RNF111, RNF167, RPS3, RTN4IP1, SARAF, SATB2, SENP6, SERPINE2, SESN2, SH3D19, SHROOM2, SKI, SLC25A44, SLC49A4, SP140L, TAF15, TMEM165, TMSB4X, TMX1, TULP4, UBA52, VIRMA, VPS13A, VPS33A, VWA8, YTHDF2, ZBTB49, ZC3HC1, ZFAND3, ZFR, ZNF423, ZNF512, ZNF536, ZNF778
Column: 12915_2026_2666_MOESM3_ESM.xlsx-Figure_3C-Host_gene

Genes (824): AAGAB, AAK1, ABCA1, ABCA12, ABCA3, ABCC2, ABCC6, ABO, ACCSL, ACER3, ACOT13, ACOX1, ACTA1, ACTL7B, ACVR2B, ADAM12, ADAMTS2, ADARB2, ADGRG6, ADH1A, ADH7, AFMID, AGBL1, AGPAT1, AJM1, AK6, AKAP17A, AKR1C4, AKR7A3, ALB, ALPK1, AMBP, AMTN, AMZ1, ANAPC15, ANKRD18B, ANKRD30B, ANKRD60, ANTKMT, ANXA3, AOPEP, APLP2, APOBEC3B, APOL3, ARHGAP40, ARHGAP42, ARHGDIB, ARL1, ARL4D, ARPP21, ART5, ASRGL1, ATAD5, ATE1, ATF7IP, ATOSB, ATP5F1A, ATP5MK, ATP6V1G2, ATP7B, ATRNL1, ATXN7L1, B3GNT9, BACE1, BAIAP2, BASP1, BEST4, BEX4, BIN3, BMP2, BMP4, BNIP3L, BNIPL, BOC, BRINP1, BRIP1, BRK1, BSX, BUB1B-PAK6, C10orf62, C11orf24, C11orf87, C12orf42, C12orf76, C17orf58, C1orf105, C22orf31, C22orf42, C2CD4C, C2orf80, C3orf70, C4BPB, C4orf54, C9orf85, CACNB1, CACNG8, CALHM4, CALHM6, CALML5, CAMP, CARNS1, CARTPT, CBFB, CBR3, CCDC146, CCDC182, CCDC185, CCDC197, CCDC25, CCDC38, CCDC47, CCL27, CCR5, CCSER1, CD84, CDC20B, CDH1, CDH23, CDH5, CDIN1, CDK17, CDK5R2, CDKN2B, CEACAM3, CEACAM5, CEACAM6, CEACAM8, CELA2A, CERKL, CERS3, CFAP276, CFAP77, CFAP91, CGN, CGNL1, CGREF1, CHD6, CHIT1, CHPT1, CLCA2, CLCN3, CLEC12A, CLEC14A, CLEC4E, CLEC7A, CLGN, CLIC2, CMC1, CNIH2, COIL, COL3A1, COPS6, COPZ2, CORO7-PAM16, CPLX4, CRLF1, CRMP1, CRY1, CRYGC, CSMD3, CSPG4, CTU1, CXCL16, CXCL17, CXCR4, CXXC4, CYB5D1, CYP2A13, CYP3A43, CYP3A5, DCAF12, DCAF7, DCBLD2, DCTN6, DEFA6, DEFB112, DEXI, DGAT1, DHH, DHX29, DHX32, DHX38, DIO2, DLL1, DNAAF1, DNAJC10, DNAJC15, DNALI1, DNASE2, DOCK11, DOCK5, DPPA5, DRAM1, DRC9, DSEL, DSG2, DYDC1, EAF2, EBAG9, ECM2, EDARADD, EDIL3, EEF2K, EEPD1, EFCAB5, EGF, EGR3, EIF1AY, EIF3A, EIF3J, EIF4E1B, EML5, EMP1, ENOPH1, ENOSF1, ENPEP, EPHA3, EPHX2, EPM2A, EPM2AIP1, ERGIC2, ERICH1, ERICH6B, ERMN, ERO1B, ERP29, ERVV-1, ESCO2, ETNK1, EYA2, EZHIP, EZR, FABP3, FAM149A, FAM171A2, FAM181A, FAM184A, FAM194C, FAM219B, FAM234B, FAM3D, FAM9C, FAT3, FBP1, FBXO32, FBXW10B, FBXW4, FCGR2A, FCGR2B, FDCSP, FDX2, FEM1C, FER1L6, FGD6, FGFR4, FIBIN, FILIP1L, FITM2, FLT1, FLT3, FLYWCH2, FMOD, FOXI3, FOXJ1, FOXJ3, FRMD4A, FST, FSTL1, FTCD, FTH1, FTMT, FZD8, GABRD, GABRE, GABRG3, GABRQ, GABRR1, GALNT12, GALNT13, GALNT6, GALNT7, GATA5, GBA1, GBP7, GCA, GCN1, GCSAML, GDAP1, GDF15, GDF7, GDPD4, GGT1, GGTLC1, GHITM, GHRL, GJA5, GJC3, GJE1, GLI3, GLRA3, GLS, GMNC, GNE, GNG14, GNPTAB, GORASP2, GPC6, GPR171, GPR37L1, GPRC5C, GPX3, GRAMD1C, GRIN2B, GRK3, GRM1, GRPEL1, GRPR, GSE1, GSTA3, GSTA5, GSTM4, GSX1, GUSB, H1-2, H2AC4, H2BC18, H2BC26, H3-3B, H3-5, H3C10, H3C12, H3C2, H3C3, H3C8, H4C16, H4C7, HAL, HAS2, HCN4, HDGFL1, HELZ, HERPUD1, HLA-DOA, HLA-DQA1, HLA-G, HOXC8, HRH2, HSD17B1, HSD17B2, HSD3B1, HSPB3, HTR1D, HTR1E, IFT46, IFT54, IGF2BP1, IGFL2, IGSF6, IKBKE, IKBKG, IL20RA, IL21, INTS9, IQCF1, IQCN, ITGA4, ITGAE, ITGB1BP2, ITIH2, ITPR2, IZUMO2, IZUMO3, JPH3, KANK3, KBTBD11, KCNAB3, KCND2, KCNMB4, KIF25, KIF27, KIF6, KIR2DL4, KISS1R, KLF15, KLRC4, KPLCE, KREMEN1, KRT14, KRT32, KRT40, KRTAP13-3, KRTAP19-7, KRTAP2-1, KRTAP2-2, KRTAP21-2, KRTAP21-3, KRTAP5-3, KRTAP6-1, KRTCAP3, LAIR2, LAMC3, LANCL3, LCE5A, LCN12, LIAT1, LINS1, LIPG, LIPJ, LIPM, LMNA, LMO3, LRATD1, LRRC17, LRRC23, LRRC36, LRRC46, LRRC4C, LRRC53, LRRC55, LRRC8B, LRRK2, LRTM2, LSM4, LSM8, LSMEM1, LTF, LURAP1L, LY6G5C, LYRM4, LYZ, MAFB, MAGEB2, MAP6, MAP7, MAP9, MATN2, MBP, MC4R, MCPH1, MCTP2, MCTS1, MDM2, MDM4, MED11, MED31, METAP2, MFAP5, MIA2, MMP11, MMP25, MMP9, MOV10L1, MPP3, MRFAP1, MROH2B, MRPL58, MSMB, MSMP, MSX1, MT-ND2, MT-ND4, MT1E, MTMR9, MTNAP1, MTRR, MUC15, MXRA5, MYBPC1, MYBPH, MYCBP2, MYH8, MYL6B, MYL9, MYO6, MYO9B, MZB1, N4BP2, N4BP2L1, NAP1L1, NCF4, NCR1, NDUFAF2, NECTIN1, NEK6, NELFA, NEMF, NEU3, NFE2L1, NFIB, NHLRC4, NID2, NIPSNAP3B, NKX2-1, NMNAT1, NOL8, NPY5R, NRXN2, NRXN3, NTS, NUMBL, NYNRIN, OAS3, OBP2B, OGG1, OPN1MW3, OR10AG1, OR13H1, OR2AG1, OR2B6, OR2C3, OR2D2, OR2G2, OR4C11, OR4D10, OR4K1, OR4Q3, OR51B5, OR51F2, OR51S1, OR51T1, OR52B6, OR52N5, OR5V1, OTOR, P2RX7, PAGE2, PALD1, PALLD, PAM16, PAPPA, PAPSS2, PARD3B, PCDH10, PCDH17, PCDHA11, PCDHA13, PCDHA3, PCDHA4, PCDHAC1, PCDHGA10, PCDHGB3, PCED1B, PCM1, PCMTD1, PCSK6, PDE4DIP, PDE6C, PDE7A, PDPK1, PDSS2, PDXK, PGAP4, PGS1, PHF8, PHGR1, PKDREJ, PKIA, PKN2, PLA2G6, PLAC9, PLCE1, PLCL1, PLXNA2, PNLIPRP1, PNMA1, PNPO, POLG2, POLN, POLR3D, POLR3F, PON3, POSTN, PPBP, PPIL6, PPM1M, PPP4R4, PRAF2, PRDM11, PRDM12, PRDX3, PRKD3, PRKG1, PROZ, PRPH, PRR18, PRRX1, PSMA1, PSMD9, PSMG4, PSORS1C1, PTGFR, PTPN22, PTPRQ, PXMP2, PXN, PYDC5, QPCT, QRFP, QTRT1, R3HCC1, RAB28, RAB4B, RAD51B, RALB, RAMP1, RAP2B, RARRES1, RASSF9, RBM11, RBP1, RBPJL, REDIC1, RGS10, RHOBTB3, RIIAD1, RIN1, RLN3, RNASE9, RND1, RNF10, RNF122, RNF6, RPL11, RPL36AL, RRAGD, RSPH3, S100B, S1PR3, SALL2, SAR1A, SAV1, SCARF1, SCG2, SCGB1D4, SCGB2A2, SCYL2, SDCBP, SDR42E1, SEPTIN4, SERINC3, SERPINA10, SERPINF2, SETDB2, SETMAR, SEZ6L2, SF3B4, SFMBT2, SFRP2, SFTPC, SFXN2, SHC2, SHISAL1, SIAE, SIMC1, SLC12A2, SLC16A10, SLC16A5, SLC22A15, SLC35A5, SLC46A3, SLC4A10, SLC5A10, SLC66A2, SLC7A8, SLC9A4, SLC9C1, SLFN12L, SLIT1, SLITRK4, SMPD2, SMURF2, SNCG, SNRPD2, SNX1, SOAT2, SOCS1, SOX2, SOX5, SP5, SPAG6, SPART, SPATA13, SPATA16, SPATA9, SPATS2, SPG11, SPMIP4, SPR, SPRING1, SPRR2F, SPTLC2, SRI, SSMEM1, SSTR2, ST18, ST6GALNAC2, STAC, STBD1, STOML1, STOX2, SULT1E1, SVIL, SYN1, SYNGR2, SYNPO, SYT15, SYTL3, TAAR2, TARBP2, TAT, TAX1BP3, TBX1, TCEAL4, TCHH, TCTA, TESC, TEX2, TEX36, TFAP2B, TFDP2, TFEC, THPO, THRA, THY1, TIGD4, TINAGL1, TK1, TKTL1, TLX2, TM4SF19, TM9SF3, TMCC3, TMEM108, TMEM144, TMEM150C, TMEM170A, TMEM208, TMEM244, TMEM268, TMEM40, TMEM47, TMPRSS4, TMSB4X, TNFRSF11B, TNFSF13, TNNC1, TNRC6C, TOMM34, TOP1MT, TPD52L1, TPGS2, TPRG1, TPSG1, TPTE2, TRIM35, TRMT44, TRPC6, TSEN54, TSHB, TSPAN19, TSPAN8, TSPYL5, TTPAL, TUBB3, TWIST1, UBASH3A, UBD, UBE2N, UBE2O, UBE2U, UBE2V1, UBL7, UBTF, UGT2B4, UGT3A2, ULBP3, UNCX, UNK, USP7, UTP18, VEZT, VIPR2, VN1R4, VOPP1, VSIG1, VSNL1, VSTM2A, WAS, WDPCP, WDR36, WDR86, WLS, WNT9A, WRN, XCL1, ZBTB46, ZBTB47, ZC2HC1C, ZC3H12B, ZCCHC8, ZFPM2, ZKSCAN2, ZNF200, ZNF230, ZNF257, ZNF263, ZNF280A, ZNF281, ZNF354C, ZNF365, ZNF426, ZNF516, ZNF518B, ZNF556, ZNF558, ZNF560, ZNF620, ZNF711, ZNF783, ZNF789, ZNF814, ZNF829, ZNF99, ZSWIM6
Column: 12915_2026_2666_MOESM3_ESM.xlsx-Figure_3D-GeneSymbol

Genes (125): AASDH, ABCC1, ABL1, ACVR2A, ADAM22, AGAP1, AGPAT3, AHCY, AMBRA1, ANTXR1, APRT, ARHGEF10L, ATF6, ATP2A3, ATP5F1A, ATP9B, ATXN10, B3GLCT, BCAR3, CAP1, CCND1, CFD, CNN2, CNOT6L, COMT, CPAP, CPEB4, CSNK1G1, CSPP1, CUX2, DDX50, DNMBP, EIF3I, EIF4A2, EIF4A3, EIF6, EPHX2, EVC2, FAM107B, FBLIM1, GFPT1, GIT2, GLIS2, H1-2, HABP4, HACE1, HEATR5A, HYCC1, IARS1, IFNLR1, INO80D, IRAK1BP1, ITGAV, KIAA1586, L3MBTL4, LMNB1, LRP6, MAML3, MAN2B2, MEIS3, METTL15, MFSD12, NDUFA10, NFATC1, NRIP1, NSMCE4A, NUP98, OBSCN, PALD1, PCNX2, PDIA3, PDPN, PDSS1, PDXDC1, PDXK, PGAP3, PGS1, PHAF1, PHGDH, PHRF1, PIGB, PLXND1, POLR2A, PRR13, PTBP1, PTK2, PTPRF, PWP2, RAB5IF, RAD23B, RASD2, REPIN1, RERE, RNF111, RNF167, RSRP1, RTN4IP1, SARAF, SATB2, SCAP, SESN2, SH3D19, SLC10A7, SLC1A4, SLC49A4, SMARCC1, SMURF1, TAF15, TMEM39A, UBA1, UBA52, VIRMA, VPS13A, VPS33A, VWA8, YTHDF2, ZBTB49, ZFAND3, ZFR, ZNF512, ZNF536, ZNF573, ZNF609, ZNF778, ZNF787
Column: 12915_2026_2666_MOESM3_ESM.xlsx-Figure_3F-Host_gene

Genes (696): AAGAB, AARS1, ABCA3, ABCC2, ABCC6, ABCC9, ABHD14A, ACADSB, ACER3, ACKR5, ACOT13, ACVR2B, ADAMTS2, ADAP2, ADD2, ADHFE1, AKAP3, AKAP4, AKR1C4, ALDH8A1, ALOX15B, ALS2, AMBP, ANKDD1B, ANKRD18B, ANKRD30B, ANKRD37, ANKRD40, ANO5, ANXA3, AP1S2, AP2B1, APOBEC3G, APP, APPL2, ARHGAP28, ARHGAP40, ARHGEF4, ARL1, ARMC2, ARPP21, ART5, ASB7, ASCL2, ATAD5, ATP11B, ATP5MJ, ATP5PO, ATP6V0A1, ATP6V0A2, ATP7B, ATRNL1, ATXN1, AUNIP, B3GALT6, BAMBI, BBIP1, BCL2L14, BEST4, BEX5, BFAR, BFSP1, BIN3, BLOC1S4, BMI1, BMP4, BMP5, BMP7, BMPR1A, BMPR1B, BOLL, BPIFB2, BPIFB3, BRD3, BRIP1, BTN3A1, C12orf42, C18orf32, C21orf91, C22orf31, C3orf52, C3orf62, C4orf54, C5, C5AR2, C5orf15, C9orf85, CA2, CALCOCO2, CALHM3, CAPN9, CARD16, CASP1, CASP14, CBFB, CBR3, CBX6, CCDC110, CCDC146, CCDC181, CCDC38, CD22, CD40, CDC42SE1, CDC5L, CDH1, CDH2, CDH5, CDIN1, CDK11A, CDK17, CDKN1B, CDKN2A, CDKN2B, CEACAM3, CEACAM5, CEACAM6, CEACAM8, CERS3, CFAP184, CFAP251, CFAP263, CFAP276, CFAP418, CFAP53, CFAP70, CFAP77, CFHR3, CGNL1, CHD6, CHKB, CIAO2B, CINP, CLCA2, CLCN3, CLIC2, CLN8, CMBL, CMTM4, CMTR2, CNOT1, COIL, COL17A1, COX7A2L, CPLX4, CREB3L1, CREBL2, CRYL1, CSTA, CTCF, CWC25, CXCL17, CXCR4, CXXC4, CYBA, CYP1B1, CYP2A13, CYP3A43, CYP3A5, DAAM2, DAPK2, DBF4, DCAF12, DCAF12L2, DDX47, DEF6, DEPDC7, DGKD, DGKG, DHX38, DIO2, DNAAF1, DNAL4, DNALI1, DNER, DOCK11, DPCD, DRAM1, DRC12, DUS2, E2F3, E2F5, EAF2, EBAG9, EDARADD, EIF3A, ELMOD1, ELMOD2, EN1, EP400, EPOP, ERC1, ERGIC2, ERO1A, ERP29, ETNK1, F3, FABP1, FAM117A, FAM149A, FAM151B, FAM185A, FAM234B, FAM241A, FAM3B, FANCF, FAT3, FBLN1, FBP1, FBXO21, FBXO32, FBXW2, FCGR2A, FCMR, FEM1C, FGF13, FGF9, FGFBP1, FGFR1OP2, FGFR4, FIBIN, FICD, FLT3, FMOD, FNIP2, FOXO1, FRAT1, FSIP2, FST, FTL, FZD9, GABRD, GABRE, GALM, GARNL3, GBP1, GBP4, GBP7, GCN1, GCNT1, GCNT4, GDF15, GDPD1, GEN1, GFOD2, GGT1, GGTLC1, GHITM, GHRL, GJA5, GLRA3, GLYATL2, GM2A, GNAI3, GON7, GORASP2, GPR183, GPX2, GSAP, GSG1L, GSTA3, GSTA5, H1-1, H1-10, H1-2, H2AC15, H2AC21, H2AC4, H2AJ, H3C10, H3C2, H4C16, H4C7, HCAR1, HCLS1, HEBP1, HEY2, HIGD2A, HMGCS2, HMGN5, HOXB5, HOXB6, HOXC12, HOXC13, HS6ST1, HSP90AA1, HSPB8, ICOSLG, IFNAR1, IFNGR1, IFT46, IFT54, IGF2BP1, IGFBPL1, IGFL1, IKBKE, IL10RB, IMPACT, INPP4B, IRAK4, IRS4, ITIH2, ITIH6, ITPR2, IVL, IZUMO2, JAG1, KANTR, KAT7, KBTBD11, KCND2, KCNH7, KCNK18, KCNK5, KDM5A, KHDRBS3, KIF25, KIF27, KISS1R, KLF15, KLHDC8B, KLRC2, KRAS, KREMEN1, KRT10, KRT20, KRT6A, KRTAP21-3, L3MBTL3, LAMC3, LANCL3, LARGE1, LASP1, LASP1NB, LBH, LCOR, LCP1, LGR4, LIAT1, LIMS2, LIN7A, LINS1, LIPG, LMNA, LMO3, LONRF2, LOXL4, LRP2, LRRC23, LRRC3B, LRRC46, LRRC59, LRRC75A, LRRC75B, LRRCC1, LRRK2, LTBP1, LTBP4, LTF, LUC7L, LUC7L3, LY6G5C, LYZ, MAP2K4, MAP7D2, MAPRE2, MARCHF9, MBOAT2, MC4R, MDM2, MEGF9, MEMO1, MESP1, METAP2, MFAP5, MGAT5, MGMT, MINDY4, MIPEP, MPPED2, MRFAP1, MROH2B, MRPL27, MRPL34, MRPS12, MRPS21, MSI2, MT-ND4, MUC6, MUCL1, MX2, MYBPC1, MYCL, MYEF2, MYH8, MYO9B, MYRIP, N4BP2, NALF2, NAP1L2, NBPF6, NDUFAF2, NEXMIF, NFE2L1, NFKBIB, NOL3, NOL8, NOTCH3, NPY1R, NR2C1, NSMCE3, NTS, NUP58, NUTF2, OAS3, OLIG1, ONECUT2, OPTN, OR2A42, OR2A5, OR2S2, OR4A15, OR6C1, ORAI1, OSBPL7, OTOP2, P2RX7, P2RY1, PABPC3, PABPN1, PABPN1L, PADI4, PAK2, PCDH11Y, PCDH17, PCDH20, PCDH7, PCDHA5, PCED1B, PCMTD1, PDAP1, PDCD4, PDE11A, PDE5A, PDX1, PDZD8, PGLS, PGR, PHB1, PHGR1, PHOX2A, PI3, PIGH, PIP4K2A, PIP5K1B, PITPNM3, PKIA, PLA2G15, PLAAT3, PLCB1, PLEK2, PLEKHF2, PLXNA2, PLXNB1, PNPO, POLG2, PPIL6, PPP1R9B, PRKAG2, PROZ, PSCA, PSKH1, PSMB3, PSMD11, PSMD12, PSORS1C1, PTEN, PTGES3L, PTGFR, PTGFRN, PTK2, PWP1, PXMP2, PXN, RAB18, RAB33A, RAB33B, RAD21L1, RAD51B, RAET1L, RANBP10, RARRES1, RASSF2, RASSF9, RBBP6, RBM38, RBPJL, RESF1, RET, RGS18, RHOH, RIMKLA, RIMS2, RIPK4, RND3, RNF14, RNF208, RNF34, RNF4, RNF43, RNF6, RORC, RPL11, RPL22L1, RPS6KB1, RRM2B, S100A8, S100A9, SAA1, SAA2, SALL4, SAP30L, SART3, SAXO5, SCAMP5, SCARA3, SCGB1D4, SDF4, SELENOK, SEMA3A, SERPINA11, SERPINF2, SESN2, SF3B3, SFMBT2, SFTPA2, SFXN2, SGCZ, SH3BGRL, SH3BGRL2, SHH, SHROOM2, SIAH2, SIGLEC1, SIGLEC5, SKIL, SLC10A5, SLC12A2, SLC16A14, SLC1A3, SLC24A5, SLC25A33, SLC2A10, SLC39A6, SLC45A3, SLC46A2, SLC7A8, SLIT1, SMU1, SNTN, SNX16, SOAT2, SOCS6, SOCS7, SOX2, SOX21, SPART, SPATA13, SPATA31G1, SPATA6, SPATA9, SPMIP9, SPR, SPRING1, SPX, SREK1, SREK1IP1, SRI, SRSF9, SSH1, ST3GAL5, ST6GALNAC2, STAC, STAT6, STEAP2, STK38L, STS, STXBP4, SUMF2, SYNJ2, SYNPO, TACR2, TADA2B, TAS2R14, TAT, TAX1BP1, TCF7, TCF7L1, TCN1, TDP1, TENT5B, TEX36, TFAP2B, TFF1, TFF3, THOC3, THRSP, THSD4, TIMP3, TKTL1, TLE3, TM7SF3, TM9SF3, TMCO5A, TMEM116, TMEM117, TMEM128, TMEM129, TMEM14A, TMEM150C, TMEM176A, TMEM208, TMEM213, TMEM231, TMEM263, TMEM267, TMEM268, TMEM33, TMEM52B, TMEM86A, TMPRSS5, TNFSF15, TNFSF4, TNKS2, TOPORS, TOX3, TPD52, TPSG1, TRAF3IP3, TRIM36, TSPAN12, TSPAN8, TSPYL2, TSPYL4, TSPYL5, UBE2A, UBE2K, UBE2N, UBL3, UCK1, UGT2B15, UGT2B4, UGT3A2, ULBP2, ULBP3, UNCX, USP12, USP25, VEZT, VMP1, VPS13C, VSIG2, VSTM2L, WBP11, WDR5B, WNT3A, WNT9A, XAGE2, XCL1, XPR1, ZBTB21, ZBTB34, ZBTB43, ZC3H12A, ZC3H14, ZC3H4, ZCCHC8, ZDHHC11, ZDHHC11B, ZFPM1, ZFYVE28, ZNF222, ZNF280A, ZNF281, ZNF354C, ZNF397, ZNF516, ZNF528, ZNF532, ZNF614, ZNF677, ZNF736, ZNF740, ZNF814, ZXDA, ZXDB
Column: 12915_2026_2666_MOESM3_ESM.xlsx-Figure_3G-GeneSymbol

Paper: PMC13632408 (part 1 of 2)
